Paper: PMC8876308
Gene lists read by software from the paper's tables and supplementary files (Rummagene). Names were converted to human gene symbols, whatever the organism studied; row order is not kept.

Column: ijms-23-01931.nxml--Marker
Caption: and endothelial markers. Overall, Cur-E-MSCs and Vab-E-MSCs expressed comparable levels of all tested markers (**Table 1**)  Cytofluorimetric evaluation of surface marker expression of Cur-E-MSCs and Vab-E-MSCs. Quantitative mean expression of mesenchymal, hematopoietic, and endothelial markers was assessed by FACS analysis. Values represent the percentage of positive cells and are expressed as mean ± SD. The immunophenotype of both E-MSC populations showed no significant difference during the cultureCD90CD73CD105CD146SUSD2CD45CD19HLA-DRCD31EPCAM
Genes (8): CD19 EPCAM MCAM NT5E PECAM1 PTPRC SUSD2 THY1
